Paper: PMC11208570
Source: Rummagene, which extracts columns of genes from supplementary tables. Genes are given as human symbols even where the study used another organism, and not in the table's order.

Column: 41598_2024_65769_MOESM1_ESM.docx-3-Gene
Genes (5): CENPA, H3-3A, H3C10, H3C3, H3C6
